Paper: PMC7047390
Gene lists read by software from the paper's tables and supplementary files (Rummagene). Names were converted to human gene symbols, whatever the organism studied; row order is not kept.

Column: 12885_2020_6638_MOESM8_ESM.doc-0-Gene
Caption: (FPKM) data. Clinicopathological data from the TCGA and ICGC datasets are presented in Table **S1**  Additional file 8: Table S1. Summary of expression and genetic changes of m6A RNA methylation modulators in HCC
Genes (13): ALKBH5, FTO, HNRNPC, METTL14, METTL3, RBM15, VIRMA, WTAP, YTHDC1, YTHDC2, YTHDF1, YTHDF2, ZC3H13
